Paper: PMC7360801
Gene lists read by software from the paper's tables and supplementary files (Rummagene). Names were converted to human gene symbols, whatever the organism studied; row order is not kept.

Column: fbioe-08-00638.nxml--Unnamed_0
Caption: **Table 2**  The correlation analysis between harmonics of BPW and other physiological parameters (yellow marks represent high correlation which is >0.7)SexBMIAgeHbA1cSmokerSYSDIAHRC1C2C3C4C5C6C7C8C9C10
Genes (10): C5, C2, C7, C9, HR, C12orf57, SARS2, C3, C4A, C6
